Paper: PMC9828131
Gene lists read by software from the paper's tables and supplementary files (Rummagene). Names were converted to human gene symbols, whatever the organism studied; row order is not kept.

Column: ACER-46-1783-s002.xlsx-S3-Unnamed_12
Caption: et al., 2017. The specific PCs used in each analysis are shown in Table **S1**  Tables S1–S7  Click here for additional data file
Genes (36): NLGN1, FBLN2, RBFOX1, MYH9, JUP, TMEM232, ASTN2, TCAF2, DYSF, GABRP, MYO10, PACRG, IDO2, TLN2, C2CD4C, DOCK4, KCNIP4, CDH4, ENOX1, ZMAT3, PRKN, PRKCE, RPL29, TENM3, PDZRN3, FNDC3B, CNTN4, IRX3, FGF5, PTGS1, RAP1GAP2, CDH13, KCND3, ZNF697, DLGAP2, NBEA

Column: ACER-46-1783-s002.xlsx-S6-Unnamed_4
Caption: et al., 2017. The specific PCs used in each analysis are shown in Table **S1**  Tables S1–S7  Click here for additional data file
Genes (7): FTO, CADM2, DRD2, KLB, SLC39A8, GCKR, SLC3A1
